Gene lists read by software from the paper's tables and supplementary files (Rummagene). Names were converted to human gene symbols, whatever the organism studied; row order is not kept.

Genes (10): CTSH RESF1 P2RX7 AKAP13 ARHGAP45 PUM3 PECAM1 HMSD BCL2A1 DPH1
Column: hr-9-3-7051.nxml--mHAg
Caption: mHAg (gene, locus, SNP reference number, nucleotide switch and HLA restriction) are detailed in **Table 2**  mHAgs biological featuresACC-1ACC-2ACC-4ACC-5ACC-6C19orf48CD31CTL7A7DPH1DRN-7HA-1HA-2HA-3HA-8HB-1HEATR-1LB-ADIR-1RLB-ECGF-1HLB-LY75-1KLB-MTHFD1-1QLB-PTK2B-1TP2RX7UTA2-1

Paper: PMC5641860
